Paper: PMC5390468 (part 2 of 2)
Gene lists read by software from the paper's tables and supplementary files (Rummagene). Names were converted to human gene symbols, whatever the organism studied; row order is not kept.

Column: 12263_2017_559_MOESM2_ESM.xlsx-2_Rye_gene_lists-Unnamed_29
Genes (291): AADACL2, ABCF3, ABCG5, ACOT13, ACSF3, ACSL3, ADH5, ADNP, AFG3L2, AGR3, AHR, ALAD, ALCAM, ALG14, AMN, ANAPC16, APH1A, ARHGAP35, ARL9, ARPC3, ARPP19, ATP5PB, ATP6AP2, ATP6V1C1, BDNF, BEAN1, BEND7, BOD1L1, BORCS6, BRD1, C15orf40, C1QTNF5, C2orf66, C4orf33, C8A, CA10, CALHM2, CAMK1, CAPRIN2, CARS1, CASP14, CBR1, CBX3, CBX8, CCK, CCS, CD300A, CDK2, CENPE, CHAF1B, CHD2, CHPF, CHST2, CLDN2, CMC1, CNBP, CNN2, CNTNAP2, CNTRL, COA8, COQ2, COX20, CRCP, CSAD, CSNK2B, CSTF3, CTSG, CYP11A1, CYP1A1, CYP1B1, CYP2J2, CYRIA, DARS1, DDRGK1, DDX46, DIO3, DQX1, DRD5, E2F2, E2F6, ECI2, EIF4B, ELN, ENTPD2, ERCC5, EREG, ESPN, ESR2, F2, F3, FAM185A, FBXO34, FGL2, FKBP8, FLYWCH2, FUBP1, GABRA6, GABRG3, GALE, GAPVD1, GCNT3, GINS2, GIT1, GJB1, GKAP1, GLG1, GNPDA2, GSTA1, GTF2H5, GTPBP4, GUCD1, HADH, HAS3, HEPACAM, HIVEP2, HLA-A, HMGN3, HOOK3, HOXD11, HRH3, HSD17B10, HSD3B2, IFNLR1, IFT20, IGBP1, IGFBP1, IHH, IL15, INHA, INO80B, IRAK1BP1, ITGB8, JKAMP, KANSL2, KCNA4, KCNK17, KDSR, KRT20, LDHD, LIMK1, LRIG3, LRRC15, LURAP1, LYPLAL1, LYSMD3, MACROD2, MAD2L1, MAP3K13, MAP9, MARCKSL1, MCM10, MCOLN1, MCUR1, MED20, MGST2, MKI67, MMP7, MORN4, MRGBP, MROH2B, MRPL46, MRPS25, MSH4, MT4, MTIF3, MTMR2, MUC17, MYLK, MYOM1, MZT1, NAAA, NALF2, NDUFAF5, NIT1, NKRF, NKX6-3, NQO1, NR5A1, NUDT5, NUP160, NUP214, OPRM1, OPTN, OR4M1, OTUD6B, PARP14, PARP3, PDCD10, PFDN1, PHETA1, PHOX2A, PI4K2B, PIN4, PINLYP, PIWIL1, PLA2G4E, PLCD4, PML, PPIC, PRR13, PRTG, PSMD11, PTCD2, PTEN, PTMS, PTPRS, PWP2, QSOX1, RAB12, RAB1A, RAB7B, RAD23B, RARA, RASSF7, RBM5, RBPMS, RC3H1, REV3L, RIC8B, RNF214, RPL19, RPL37, RPL5, RPS6KB2, RPUSD1, RSL24D1, RSRP1, RUVBL1, SCOC, SGO1, SGSH, SH3TC1, SHLD2, SLC10A2, SLC13A4, SLC39A13, SLC51B, SLC60A2, SLC68A1, SLC75A1, SMC1B, SNX12, SORD, SOST, SPACA1, SPHK1, SPON2, SPR, SPRYD7, SRP9, ST3GAL4, STAR, STARD3, STARD3NL, STMN1, STXBP3, SYTL1, TADA3, TCEANC, TCN2, TFG, TINAGL1, TLL1, TMEM115, TMEM125, TMEM132A, TMEM185A, TMEM98, TPP1, TRIM41, TRIML1, TSLIG3B, TSPOAP1, TTLL3, TUSC1, TYSND1, UGT8, UMOD, USP45, UTP25, UTP4, VCP, VEGFD, VPS13D, WNT10A, WRAP73, YIPF7, YTHDC1, ZFYVE16, ZNF236, ZP3

Column: 12263_2017_559_MOESM2_ESM.xlsx-2_Rye_gene_lists-Unnamed_33
Genes (36): ARMC2, C8A, CAPRIN2, CNTNAP2, CROT, CYP11A1, ESR2, GABRA6, GAL3ST2, HOXC9, HOXD11, HSD3B2, INHA, MMP7, MROH2B, NKX6-3, NR5A1, OPRM1, OR4M1, PIWIL1, PLPP1, PROK2, PRR13, RAB40B, RRH, SEBOX, SLC13A4, SLC26A3, SMC1B, SPACA1, STAR, SULT6B1, TMIGD1, UMOD, YIPF7, ZP3

Column: 12263_2017_559_MOESM2_ESM.xlsx-2_Rye_gene_lists-Unnamed_37
Genes (199): ABI3, ACSL3, ACTRT2, AK2, ALG14, ANAPC16, ANO1, AQP8, ARL9, ARPC1A, ARPP19, ART1, ASPNAT, ATP6V0A4, BEAN1, BEND7, BOD1L1, BPNT2, C19orf12, CAMP, CAPRIN2, CARS1, CASP7, CCK, CDPF1, CDR2, CFC1B, CHAF1B, CHD2, CISD1, CISD2, CMC1, CMPK2, COMMD3, COP1, COQ2, COX20, CPNE7, CPSF6, CRYBG2, CSTF3, CTXN1, DARS1, DDRGK1, DMBX1, DNMT1, DPEP2, DUSP4, DYSF, E2F4, E2F6, EIF2AK2, ELAVL3, EREG, F2, F3, FAM185A, FBLIM1, FBXO34, FOXD2, FTCD, FZR1, GABRA2, GEMIN2, GJB5, GLG1, GREB1L, GSTA1, GTPBP4, GUCD1, H1-1, H2AC12, HADH, HOOK3, HOXD1, HRH3, IFIT5, IFT20, IGBP1, IGFBP1, IL15, IL22, IRAK1BP1, ITGB8, KDSR, LDHD, LECT2, LGALS1, LIPT1, LRP3, LY86, LYPLAL1, LYSMD3, MAD2L1, MAP9, MARCKSL1, MBOAT4, MED20, MED28, MGST2, MIA3, MID1IP1, MITD1, MKI67, MMP1, MMUT, MOGAT1, MRGBP, MRPL46, MRPS25, MT4, MTIF3, MTMR2, MZT1, NANP, NDUFAF2, NEUROD1, NFKBIZ, NIT1, NKRF, NOP16, NUP214, NUP35, NXPH1, OASL, OPRM1, OPTN, OR5AP2, OTOA, OTUD6B, PARP12, PARP14, PDX1, PHF13, PIGA, PIN4, PINLYP, PIP5K1A, POLR2L, POLR3C, POU4F1, PRDM8, PRR13, PTCD2, PTEN, PTMS, PWP2, PXK, RAB1A, RAD23B, RBPMS, RC3H1, RGCC, RGS21, RHOT2, RIC8B, RMDN1, RNF11, RNF214, RPL37, RPL7L1, RSAD2, RSL24D1, RUVBL1, SGTB, SHLD2, SLC10A2, SLC13A4, SLC18B1, SLC37A1, SLC51B, SLC68A1, SLC75A1, SLC7A6OS, SLCO1B1, SNX10, SRP9, ST3GAL4, STING1, TDP2, TFG, TM4SF1, TMEM132E, TOB1, TRIML1, TSHB, TSLIG3B, TTC19, TXN2, UBR5, UGT8, UQCRQ, VCP, WNT10A, YIPF7, YWHAG, ZBTB17, ZNF366, ZNFX1

Column: 12263_2017_559_MOESM2_ESM.xlsx-2_Rye_gene_lists-Unnamed_41
Genes (23): APOH, ASPNAT, ATP6V0A4, BLOC1S3, CHRNA2, CHRNG, CLDN12, CTXN1, FOXN1, GABRA2, GPR83, LGALS1, OR14J1, OR5AP2, PI15, PRDM9, PRR13, PSMD11, TPBG, UMOD, VGLL2, WFIKKN1, ZP3

Column: 12263_2017_559_MOESM2_ESM.xlsx-2_Rye_gene_lists-Unnamed_45
Genes (179): ABI3, ACOD1, ACSL3, ACTRT2, AGR3, AK2, ALG14, ANAPC16, ARL9, ARPC1A, ARPC3, ARPP19, BEAN1, BEND7, BOD1L1, BRD1, C19orf12, CAPRIN2, CARS1, CASP7, CCK, CDPF1, CDR2, CHAF1B, CHD2, CISD1, CISD2, CMC1, COMMD3, COQ2, COX20, CPSF6, CRYBG2, CSTF3, CYP1B1, CYP2J2, DARS1, DDRGK1, DDX46, DNMT1, DYSF, E2F4, E2F6, ECI2, ECRG4, EIF2AK2, ELAVL3, EREG, F2, F3, FAM185A, FAM199X, FBXO34, GAPVD1, GDF2, GJB5, GKAP1, GLG1, GPN1, GSTA1, GTPBP4, H1-1, HADH, HOOK3, HOXD1, HRH3, IBA57, IFIT5, IFT20, IGBP1, IGFBP1, IL15, IL18, IL22, IRAK1BP1, ITGB8, JTB, KDSR, LDHD, LIPT1, LRP3, LYPLAL1, LYSMD3, MAD2L1, MAP9, MARCKSL1, MCUR1, MED20, MEIG1, MGST2, MIA3, MID1IP1, MKI67, MLH1, MMUT, MRGBP, MRPL46, MRPS25, MT4, MTIF3, MTMR2, MZT1, NANP, NEUROD1, NIT1, NKRF, NUP214, NXPH1, OPTN, OTUD6B, P3H3, PARD6B, PARP12, PARP14, PDCD10, PDX1, PHF13, PI15, PIGA, PIN4, PINLYP, POLR2L, POLR3C, PTCD2, PTEN, PTMS, PWP2, RAB1A, RAD23B, RBM5, RBPMS, RC3H1, RHOT2, RIC8B, RMDN1, RNF11, RPL37, RPL7L1, RSAD2, RSL24D1, RUVBL1, SDHAF4, SGTB, SH3TC1, SHLD2, SLC10A2, SLC18B1, SLC37A1, SLC51B, SLC68A1, SLC75A1, SLC7A6OS, SNX10, SOST, SRP9, ST3GAL4, STARD3NL, STING1, TDP2, TFG, TM4SF1, TMEM132E, TOB1, TRIML1, TSLIG3B, TXN2, UBR5, UGT8, UMOD, UQCRQ, VCP, WHRN, WNT10A, YPEL1, ZBTB17, ZFYVE16, ZNF366, ZP3, ZSWIM7

Column: 12263_2017_559_MOESM2_ESM.xlsx-3_Amoxicillin_gene_lists-Gene_lists_for_Amoxicillin
Genes (82): ACOX3, ACSL1, ACSS2, ANAPC5, ATRX, BCOR, BIN1, CFLAR, CHAC1, COMMD4, COPZ1, CSTF1, CXCL2, CXCL8, CYP39A1, DOP1A, EPHA2, FGL2, FILIP1L, FOSB, GDF15, GPCPD1, GPD1L, H1-3, HMOX1, HOMEZ, ID3, IER3, IGF2R, IL1A, IL6, IPMK, KAT5, KLF15, LONRF3, LRCH4, MAFG, MXD1, NFE2L3, NFIL3, NR2F1, NUAK2, PANK3, PAQR7, PATZ1, PELI1, PGAM2, PHLDB1, PIAS2, PLK3, PNMA1, PRR15, PSAT1, QDPR, R3HCC1L, SGK1, SLC38A1, SLC38A2, SLC3A2, SLC4A7, SLC5A3, SLC7A1, SOX9, SPMAP1, STARD5, STOML3, TBC1D10A, TBX3, THNSL2, TNFAIP3, TSTD1, TXNIP, ZBTB2, ZBTB9, ZC2HC1C, ZNF16, ZNF236, ZNF397, ZNF398, ZSCAN16, ZSCAN21, ZSWIM3

Column: 12263_2017_559_MOESM2_ESM.xlsx-3_Amoxicillin_gene_lists-Unnamed_4
Genes (648): AAR2, ABCC5, ABTB1, ACKR3, ACSS3, ADAM12, AEN, AGO3, ALDOC, ALMS1, ALOX12, AMPD1, ANKRD22, ANKRD37, APC2, APLP2, AREG, ARHGAP20, ARHGAP29, ARID1B, ARID4B, ARID5B, ARL13B, ARL14EP, ARL4A, ARMC5, ASTE1, ATG14, ATP5F1E, AUH, BAG3, BCL6, BEST2, BMF, BMP4, BNIP2, BNIP3L, BORCS5, BPTF, BRD2, BTG2, C10orf88, C21orf91, C2orf42, C9orf152, C9orf85, CA9, CABLES2, CASP10, CASS4, CCDC43, CCDC69, CCDC82, CCDC97, CCL20, CCND1, CCR3, CCR4, CCSER2, CD99, CDC25A, CDC42EP3, CDH6, CDKN1B, CDKN2A, CDKN3, CEBPD, CENPL, CEP350, CFAP161, CFLAR, CHAC1, CHD2, CHD6, CHDH, CHGB, CHORDC1, CIBAR1, CISH, CIT, CITED2, CKAP2L, CLDN4, CLIC2, CLIC5, CLK2, CLN8, CLNS1A, CLU, COLEC11, COPS6, COX6B1, CPEB2, CPT1C, CRACDL, CREB3, CRISPLD2, CSAD, CSNK1A1, CSRNP1, CSRP2, CTSK, CXCL2, CYB561D1, CYB5R2, CYBRD1, CYP1A2, CYP2U1, DAB2, DCUN1D3, DDIT3, DDIT4, DDX18, DDX6, DEFB1, DEGS1, DENND3, DENND4C, DHX35, DKK1, DLG5, DMBT1, DNAJB1, DOCK1, DTL, DTX3, DUSP5, DYNLL1, E2F3, EDC3, EDEM1, EDN1, EEF1A2, EGLN1, EGLN3, EGR1, EID3, EIF1AD, EIF5B, ELK4, ELOVL7, ELP2, EMP1, ENY2, ERO1A, FAM124A, FAM13A, FAM13B, FAM171B, FAM20C, FARS2, FASTKD4, FASTKD5, FBN2, FBXL16, FBXO32, FBXO33, FBXW4, FICD, FKBP10, FLOT1, FLRT2, FLRT3, FMR1, FNBP4, FNDC3B, FOSB, FRMD4A, FTSJ1, FUT2, GADD45G, GAST, GATAD2B, GBE1, GBP1, GCLM, GCOM1, GMPPB, GNA13, GOLGA5, GOLT1B, GPATCH2L, GPCPD1, GPR158, GRB10, GRHL2, GZMA, H1-3, H2BC11, H3-3A, HAMP, HCFC2, HDAC8, HIBCH, HIKESHI, HK2, HMGB3, HMGCR, HMOX1, HNRNPF, HNRNPUL2, HOMEZ, HOXA13, HSP90AA1, HSPA1A, HSPA1L, HSPA5, HSPA8, HSPB8, HSPH1, HYCC2, ID1, ID4, IDH2, IFNL1, IFT52, IFT80, IL10RA, IL1A, IL1RN, IL6, IMP3, ING3, INSIG1, INSIG2, INTS6, IRF1, IRF2BP2, IRGQ, IVL, JMJD6, JTB, KAT5, KATNAL1, KCNQ5, KCTD11, KCTD9, KDM3B, KDM5B, KDM7A, KHNYN, KIAA1586, KIF1B, KIFAP3, KLF3, KLF4, KLHL17, KMT2C, KRIT1, KRR1, LAG3, LCT, LDAH, LGALS9, LHFPL2, LIMA1, LIN52, LIPM, LMO1, LMO4, LRATD1, LRATD2, LRRC23, LRRC42, LRRC8B, LRRC8C, LSMEM1, LY9, MAFB, MAGI1, MAL2, MALT1, MAMLD1, MAP3K5, MAP3K8, MAPDA, MAPK6, MARCHF7, MARCHF8, MARK1, MBLAC2, MBP, MCF2L, MCL1, MECR, MED20, MED6, MEGF9, MEST, METTL23, MFAP1, MFF, MFHAS1, MFSD2A, MICAL1, MICAL3, MID1, MID1IP1, MIOS, MLLT10, MLLT11, MMP9, MOAP1, MRAS, MRPL15, MT-ATP8, MT-CO1, MT-CO3, MT-CYB, MT-ND1, MT-ND2, MT-ND3, MT-ND4, MT-ND4L, MT-ND5, MT1A, MTSS1, MX1, MXI1, MYL11, MYLIP, MYO19, NAB2, NAMPT, NANOS1, NBN, NCDN, NCOA5, NDRG1, NDRG2, NDUFB8, NEK7, NEURL1, NFAT5, NFE2L3, NFIB, NFKBIA, NHSL2, NIBAN2, NIN, NIPSNAP3A, NOA1, NOG, NOL12, NOLC1, NOSTRIN, NPPA, NR2F2, NRG1, NUAK2, OSBPL10, OSGIN1, PABPN1, PALM2AKAP2, PALMD, PANK1, PAPSS2, PARD6B, PARP6, PCIF1, PCNX4, PDE2A, PDGFD, PDK1, PDK3, PDS5B, PEAK1, PECAM1, PEX14, PGAM1, PGBD1, PHF12, PHF20L1, PHLDB1, PIAS2, PIGR, PIK3CG, PINK1, PINX1, PIP5KL1, PLK3, PLOD2, PMAIP1, PMEPA1, PMVK, POLD3, POLM, POLR2C, PPBP, PPIP5K2, PPP1R12B, PPP1R3B, PPP1R3C, PPP2R2C, PRDM1, PRDX2, PRELID2, PRICKLE1, PRPF38A, PRPF39, PRR3, PSAT1, PSEN1, PTBP1, PTGDR2, PTK2B, PTPN1, RAB3A, RAB3GAP1, RABGEF1, RASA4, RASL11B, RASSF8, RBBP8, RBKS, RBL1, RBM38, RBM39, RBM4, RBM4B, RBM6, RCC2, RCCD1, RCOR3, RELT, RESF1, RFX3, RFXAP, RGS2, RHOB, RICTOR, RIMKLB, RIPK1, RNASE10, RND3, RNF111, RNF144B, RNF4, RNF41, RORA, RPL11, RPL12, RPL31, RPS23, RPS27, RRAD, RRP36, RRS1, RTL5, RUNX1T1, S100A11, S100A7, SAMD12, SAMD4A, SAP30L, SAT1, SAV1, SCEL, SCN2B, SCNN1A, SDF2L1, SDHA, SDHAF3, SDR42E1, SEC22C, SELENOS, SEPSECS, SERPINA12, SERPINB9, SERPINC1, SERPINH1, SERTAD2, SERTAD3, SETDB2, SF1, SFMBT1, SFSWAP, SFXN2, SGK1, SGSM1, SIRT4, SLC13A1, SLC22A15, SLC25A27, SLC29A3, SLC30A1, SLC31A1, SLC35D1, SLC35D2, SLC35E1, SLC35F5, SLC3A2, SLC5A3, SLC9A5, SLF2, SMAD6, SMG1, SMTN, SMUG1, SNAPC5, SNIP1, SNRPF, SNX11, SNX18, SNX33, SOBP, SOCS3, SOCS4, SOS2, SPACA4, SPINK9, SPMAP1, SPOPL, SPP1, SPRY1, SPTY2D1, SRC, SRSF5, SRSF6, ST3GAL1, ST7, STAT1, STC2, STRBP, STRN, STX16, SUDS3, SUFU, SUN2, SUSD6, TAF4B, TATDN2, TAX1BP3, TBC1D7, TBC1D9B, TBCC, TBCCD1, TBX18, TBX3, TCAIM, TCF7L2, TCP11L2, TEC, TENT5A, TENT5C, TERF1, TFAP2C, THBD, TIMM8A, TKTL2, TLE4, TMCO2, TMEM171, TMEM181, TMEM45B, TMSB10, TOGARAM2, TOX4, TP53BP1, TPM1, TPM4, TRA2B, TRAFD1, TRIB1, TRIM33, TRIM34, TRMT6, TRPV4, TTC39C, TUBA4A, TUBB3, TUBGCP3, TXK, TXNRD1, UAP1, UBE2J1, UBP1, UBTD1, UBTF, UGCG, UGDH, UMPS, UPB1, UPK3A, URB2, USP18, USP31, USP32, UTP3, VASN, VEZT, VGLL3, VMP1, VPREB3, WASL, WDCP, WDFY2, WDR17, WDR33, WDR76, WFIKKN2, WNT7A, WSB1, WTAP, XRCC2, YAF2, YLPM1, YTHDF1, YWHAG, ZBTB17, ZBTB20, ZBTB24, ZC3H7A, ZFAND5, ZFC3H1, ZFP2, ZFP30, ZMYM4, ZMYND8, ZNF142, ZNF16, ZNF169, ZNF184, ZNF197, ZNF333, ZNF350, ZNF367, ZNF395, ZNF408, ZNF415, ZNF462, ZNF473, ZNF518B, ZNF558, ZNF621, ZNF677, ZNF705A, ZNF770, ZNF79, ZNF792, ZNF84, ZNF850, ZNF99, ZSCAN22, ZSCAN26, ZSWIM6, ZXDB, ZYX

Column: 12263_2017_559_MOESM2_ESM.xlsx-3_Amoxicillin_gene_lists-Unnamed_8
Genes (47): ACO1, ADAT2, ARPC1A, ASB13, ATP6V0A4, BSX, CACNA1C, CAMP, CCK, CLDN11, CLDN12, CLTA, CNBP, CNP, COL27A1, CRP, DARS1, EREG, FMOD, GREB1L, GSTA1, GTF2A1, H2AC12, HELZ2, HEMGN, IBA57, IKZF1, LYG2, MAP3K7CL, MGST2, MRPS25, MTIF3, PAPOLA, PMM2, PNOC, PSMD11, RC3H1, RIC8B, RPL7L1, SCN2A, SETDB1, SLC68A1, SPSB4, STMN1, TMEM61, ZCCHC24, ZNF410

Column: 12263_2017_559_MOESM2_ESM.xlsx-3_Amoxicillin_gene_lists-Unnamed_12; 12263_2017_559_MOESM2_ESM.xlsx-6_Amoxicilin-Pathways-GO_terms-Unnamed_1
Genes (34): AHCYL1, ARPC1A, ASCL2, ATP5F1A, BCO1, C11orf96, CCPG1, CLTA, CNBP, ECRG4, EREG, FABP4, FUBP1, HNRNPH1, HNRNPM, IBA57, IFT20, MAP7D1, MGLL, MID1IP1, MRPS25, MT4, MYL12A, NIT1, RBPMS, RPL7L1, SCARB1, SLC68A1, STMN1, TACC1, TFG, TMEM79, TMPRSS15, ZBTB17

Column: 12263_2017_559_MOESM2_ESM.xlsx-4_Zinc-Pathways-Unnamed_1
Genes (126): ACAA2, ACP1, ADORA3, ADRA2B, ALG1, ANXA8L1, APCS, ARHGAP35, BPI, BPNT1, C1orf115, C6orf62, CD59, CD69, CD8A, CDC42SE1, CDH2, CHODL, CIART, CLDN7, CNNM4, COQ10B, COX8A, CPNE5, CRAT, CWF19L2, CXCL13, CYRIA, DES, DIO1, DLEC1, DMBT1, DUSP18, DYNC2H1, ECRG4, EFNA4, EID2, F3, FA2H, FAM110C, FBLL1, FBXO28, FOS, GABRB2, GDF6, GOLPH3L, HEPH, HLA-DQA1, HOPX, HSPA8, IFIT3, INHBB, INPP1, IPO7, IWS1, KRT7, LYSET, MAGT1, MARK1, MIX23, MT-CO1, MT-CO2, MT1A, MT1F, MT3, MTMR7, MYLK, NCOA4, NDUFB6, NFE2L2, OAS2, OSM, PAK1, PEG10, PI15, PKLR, PKMYT1, PLA2G7, PLEC, PPP1R3C, PPP1R3G, PSMB11, PTCHD3, REG3G, RGS7BP, RIGI, RNF6, RPL10L, RPS17, RSAD2, S100A4, SCD, SELENOK, SENP1, SERPINA6, SFTPD, SH3KBP1, SHROOM4, SLC32A1, SLC35A4, SLC38A6, SLC39A4, SMARCA4, SOCS1, SPP1, STARD8, TENM3, TIMCC, TLR7, TMEM119, TMEM216, TMEM225, TRIAP1, TSC22D1, TSC22D2, TTL, TUBA1C, TUBA3C, TUBA8, UBFD1, UBXN1, VTCN1, WFDC2, WFDC3, ZFP36L2, ZNF407

Column: 12263_2017_559_MOESM2_ESM.xlsx-5_Rye-Pathways-GO_terms-Unnamed_1
Genes (914): AADACL2, ABCF3, ABCG5, ABI2, ABI3, ABLIM1, ACAP2, ACMSD, ACOD1, ACOT13, ACSF3, ACSL3, ACTB, ACTRT2, ADAP1, ADH5, ADNP, AFG3L2, AGMO, AGR3, AGRN, AHDC1, AHR, AHSA1, AK2, AKR1C1, AKR1C8, ALAD, ALCAM, ALG14, AMH, AMN, ANAPC16, ANGPTL4, ANKRD26, ANO1, ANXA2, ANXA7, ANXA8, AP1S3, AP4E1, APH1A, APOH, AQP8, ARFGEF1, ARHGAP11A, ARHGAP35, ARHGAP5, ARID2, ARID4A, ARIH2, ARL14, ARL9, ARMC2, ARPC1A, ARPC1B, ARPC3, ARPP19, ART1, ASCC3, ASH1L, ASPH, ASPNAT, ATAD2B, ATAD5, ATF2, ATF3, ATM, ATP2B1, ATP5MC3, ATP5PB, ATP6AP2, ATP6V0A4, ATP6V1C1, ATRX, AXL, B3GALT1, BAG3, BAZ1A, BAZ2B, BDNF, BDP1, BEAN1, BEND7, BID, BIRC3, BIRC6, BLOC1S2, BLOC1S3, BLTP1, BMPR1A, BNIP3L, BOD1L1, BORCS6, BPIFA1, BPNT2, BRD1, BRWD3, C11orf71, C15orf40, C19orf12, C1QTNF5, C1S, C2orf66, C4orf33, C8A, C9orf85, CA10, CACNA2D1, CALHM2, CAMK1, CAMP, CAP2, CAPRIN2, CARS1, CASP14, CASP2, CASP7, CASP8AP2, CAV1, CBR1, CBX3, CBX8, CCAR1, CCDC27, CCER1, CCK, CCNT2, CCPG1, CCS, CCSER2, CD163, CD200, CD300A, CDC27, CDK2, CDPF1, CDR2, CEND1, CENPE, CENPF, CEP152, CEP350, CFC1B, CFD, CHAF1B, CHD1, CHD2, CHD9, CHDH, CHM, CHPF, CHRNA2, CHRNG, CHST14, CHST2, CISD1, CISD2, CLDN12, CLDN2, CLTA, CMC1, CMPK2, CNBP, CNN2, CNTNAP2, CNTRL, COA8, COL27A1, COMMD3, COMMD6, COP1, COPS2, COQ10A, COQ2, COX20, COX6A1, COX7C, CPEB2, CPNE7, CPSF6, CRABP2, CRCP, CROT, CRYBG2, CSAD, CSE1L, CSMD1, CSNK2B, CSTF3, CTSG, CTXN1, CXCL13, CYP11A1, CYP1A1, CYP1B1, CYP2J2, CYRIA, DACH1, DARS1, DCT, DDIT4, DDRGK1, DDX46, DENND4A, DHX29, DHX36, DIAPH2, DIO3, DIPK1A, DLGAP5, DMBX1, DMTF1, DMXL1, DNMT1, DNTTIP2, DPEP2, DPP8, DQX1, DR1, DRD5, DSP, DUSP4, DYSF, DZIP1, E2F2, E2F4, E2F6, ECI2, ECRG4, EDEM1, EEF1A1, EEF1A2, EEF1G, EIF2AK2, EIF4B, ELAVL3, ELL2, ELN, ENPP4, ENTPD2, EPS15L1, ERBIN, ERCC5, EREG, ESF1, ESPN, ESR2, EXPH5, F2, F3, FAM185A, FAM186B, FAM199X, FANCM, FAU, FBLIM1, FBXO31, FBXO34, FGL2, FILIP1L, FKBP8, FLRT3, FLYWCH2, FNIP1, FOLR1, FOSB, FOXD2, FOXN1, FOXP2, FRS2, FTCD, FTH1, FTL, FUBP1, FXR1, FZD4, FZR1, G2E3, GABRA2, GABRA6, GABRG3, GAL3ST2, GALE, GALP, GAPDH, GAPVD1, GBE1, GCNT3, GDF2, GEMIN2, GFPT1, GINS2, GIT1, GJB1, GJB5, GKAP1, GLG1, GNAI1, GNAQ, GNPDA2, GOLGA4, GOLM2, GPATCH2L, GPN1, GPR135, GPR31, GPR83, GPRC5C, GREB1L, GRN, GSTA1, GTF2H5, GTF2I, GTPBP4, GUCD1, GZMA, H1-1, H2AC12, HADH, HAS3, HBA1, HBE1, HCCS, HEPACAM, HEXA, HIVEP2, HLA-A, HLA-DQA1, HLTF, HMGN3, HNRNPAB, HOOK1, HOOK3, HOXC9, HOXD1, HOXD11, HPS6, HRH3, HSD17B10, HSD3B2, HYCC2, IBA57, ICE2, IFIT5, IFNLR1, IFT20, IGBP1, IGF2BP3, IGFBP1, IHH, IL15, IL18, IL1B, IL22, IL6ST, IMPACT, INHA, INO80B, INPP5F, IRAK1BP1, ITGB8, ITM2B, JKAMP, JMJD1C, JTB, KANSL2, KBTBD11, KCNA10, KCNA4, KCNK17, KCNMB3, KDM6A, KDSR, KIF15, KIF20A, KIF21A, KIFAP3, KLHL24, KLHL28, KNL1, KPNA5, KRT18, KRT20, KRT7, KYAT1, LARP4, LDAH, LDHB, LDHD, LECT2, LEPROT, LGALS1, LGALS2, LGALS7B, LGALS8, LHX2, LIFR, LILRB3, LIMK1, LIPT1, LMAN1, LMBRD2, LMNA, LNPEP, LPP, LRIG3, LRP3, LRRC15, LUM, LURAP1, LY86, LY9, LYPLAL1, LYSMD3, MACC1, MACROD2, MAD1L1, MAD2L1, MAP3K13, MAP3K2, MAP3K7, MAP9, MAPK6, MARCKSL1, MBD3L2, MBIP, MBNL1, MBOAT4, MBP, MCM10, MCOLN1, MCOLN2, MCUR1, MED13, MED20, MED28, MEIG1, MFF, MGST2, MIA3, MIB1, MID1IP1, MIMS2, MITD1, MKI67, MLH1, MMP1, MMP23B, MMP7, MMUT, MOGAT1, MORC3, MORN4, MOSPD2, MRGBP, MROH2B, MRPL46, MRPS25, MSH4, MT-ATP6, MT-CO1, MT-CO2, MT-CO3, MT-ND6, MT4, MTIF3, MTMR2, MTR, MUC17, MUC4, MXI1, MYL6, MYLK, MYO5C, MYOM1, MZT1, NAAA, NALF2, NANP, NAPB, NCK1, NCKAP1, NCOA1, NDUFAF2, NDUFAF5, NELL1, NEMF, NEUROD1, NF1, NFKBIZ, NHEJ1, NIN, NINL, NIPBL, NIT1, NKRF, NKX6-3, NME2, NOG, NOP14, NOP16, NOXO1, NPAT, NQO1, NR1H3, NR5A1, NR6A1, NSUN3, NT5C3A, NUDT19, NUDT5, NUP160, NUP214, NUP35, NXPH1, OASL, OAZ1, OGT, OPA1, OPRM1, OPTN, OR14J1, OR2M2, OR4M1, OR5AP2, OSBPL7, OTOA, OTUB2, OTUD4, OTUD6B, P2RY6, P3H3, PARD6B, PARP12, PARP14, PARP3, PBRM1, PCM1, PCP4, PDCD10, PDP2, PDS5B, PDX1, PDXDC1, PEX19, PFDN1, PHACTR2, PHC3, PHETA1, PHF13, PHF3, PHF6, PHIP, PHOX2A, PI15, PI4K2B, PICK1, PIGA, PIK3CB, PIN4, PINLYP, PIP5K1A, PIWIL1, PJA2, PLA2G3, PLA2G4E, PLAAT1, PLAGL1, PLCD4, PLPP1, PMEPA1, PML, POLQ, POLR2L, POLR3C, POSTN, POU2AF3, POU4F1, PPIA, PPIC, PPIP5K2, PPP1R8, PPP1R9A, PRDM8, PRDM9, PROK2, PRPF40A, PRR13, PRSS36, PRTG, PSMB4, PSMD11, PTAR1, PTBP3, PTCD2, PTEN, PTMA, PTMS, PTPRS, PWP2, PXK, QSER1, QSOX1, RAB11FIP2, RAB12, RAB1A, RAB40B, RAB7B, RABL3, RACK1, RAD23B, RAD50, RAN, RARA, RASA2, RASD1, RASSF7, RBM5, RBPMS, RC3H1, RESF1, REV1, REV3L, RGCC, RGS21, RHOC, RHOT2, RIC8B, RICTOR, RIF1, RIMBP2, RIMOC1, RIPOR3, RLBP1, RLF, RMDN1, RNF11, RNF19B, RNF208, RNF214, RPL10, RPL10A, RPL12, RPL14, RPL18, RPL19, RPL23, RPL23A, RPL27, RPL29, RPL31, RPL32, RPL36, RPL37, RPL5, RPL6, RPL7, RPL7L1, RPL8, RPLP0, RPLP1, RPS10, RPS12, RPS13, RPS15, RPS15A, RPS17, RPS18, RPS2, RPS20, RPS21, RPS23, RPS24, RPS26, RPS27A, RPS28, RPS3, RPS3A, RPS5, RPS6, RPS6KB2, RPSA, RPUSD1, RRH, RSAD2, RSBN1L, RSL24D1, RSPH4A, RSRP1, RTKN2, RUSC2, RUVBL1, S100A11, S100A2, S100A6, SBNO1, SCAF11, SCAMP4, SCD, SCFD1, SCG3, SCOC, SDHAF4, SEBOX, SEC62, SEL1L3, SEMA3C, SERPINA6, SERPINC1, SETDB2, SGO1, SGO2, SGSH, SGTB, SH2D1A, SH3TC1, SHLD2, SHPRH, SIT1, SLC10A2, SLC13A4, SLC18A2, SLC18B1, SLC1A5, SLC25A3, SLC25A6, SLC26A3, SLC30A7, SLC37A1, SLC39A13, SLC41A2, SLC51B, SLC60A2, SLC68A1, SLC75A1, SLC7A6OS, SLCO1B1, SLK, SLTM, SMARCAD1, SMC1B, SMC2, SMC3, SMC4, SMC6, SMG1, SNX10, SNX12, SOCS1, SOCS3, SOCS4, SORD, SOS1, SOST, SOX6, SPACA1, SPAG11B, SPAG8, SPAG9, SPHK1, SPON2, SPR, SPRYD7, SRP9, SSX2IP, ST3GAL4, STAG2, STAR, STARD3, STARD3NL, STING1, STMN1, STMN2, STPG1, STXBP3, STXBP5, SUCO, SULT6B1, SUPT20H, SYNCRIP, SYNE2, SYTL1, TAB2, TADA3, TBC1D15, TBCK, TBL1XR1, TCEANC, TCF12, TCN2, TDP2, TEK, TFG, TGM2, THBS1, TIMCC, TIMP2, TINAGL1, TKT, TLL1, TM4SF1, TM4SF19, TM6SF1, TMEM106B, TMEM115, TMEM125, TMEM132A, TMEM132E, TMEM170B, TMEM185A, TMEM33, TMEM68, TMEM8B, TMEM98, TMIGD1, TMSB10, TMTC3, TNMD, TNNI3, TOB1, TOP2B, TOR4A, TPBG, TPM1, TPP1, TPR, TPT1, TRIM24, TRIM41, TRIML1, TRIP11, TRPC3, TRPM7, TSC1, TSHB, TSLIG3B, TSPOAP1, TTC14, TTC19, TTLL3, TUBA1B, TUSC1, TXN2, TXNDC16, TYSND1, U2SURP, UACA, UBB, UBE2J1, UBE4B, UBN2, UBR1, UBR3, UBR5, UBXN7, UCHL5, UFL1, UGT1A3, UGT8, UMOD, UPF2, UPP1, UQCRQ, USP15, USP34, USP45, USP8, UTP25, UTP4, VCP, VEGFD, VGLL2, VHL, VPS13C, VPS13D, WFIKKN1, WHRN, WIF1, WNK3, WNT10A, WRAP73, WWP1, YIPF7, YPEL1, YTHDC1, YTHDC2, YWHAG, ZBTB10, ZBTB17, ZBTB33, ZBTB37, ZBTB41, ZBTB44, ZC2HC1C, ZDHHC21, ZFC3H1, ZFP36L1, ZFYVE16, ZNF148, ZNF207, ZNF22, ZNF236, ZNF256, ZNF277, ZNF366, ZNF41, ZNF570, ZNF638, ZNF750, ZNFX1, ZP3, ZRANB1, ZSWIM7

Column: 12263_2017_559_MOESM2_ESM.xlsx-Blad1-HBEGF
Genes (20): B3GALT1, BMP2, CXCL8, DDIT4, EDN1, FST, HK2, HMOX1, IFNL1, IL1A, IL21, IL6, MID1, NGF, NPPA, NRG1, PDK1, RICTOR, SERPINE1, TNF
